Paper: PMC5813380
Gene lists read by software from the paper's tables and supplementary files (Rummagene). Names were converted to human gene symbols, whatever the organism studied; row order is not kept.

Column: 12864_2018_4515_MOESM6_ESM.xlsx-Table_S6-Unnamed_2
Caption: 0.05 (Additional file 5: Table S5). A more stringent analysis (P-value < 0.01 and ±0.**6**)  Relative transcript levels of a set of isoforms corresponding to five genes expressed in the gluteus medius muscle of HIGH and LOW pigs identified with the CLC Bio and STAR/RSEM/DESeq2 pipelines. (XLSX 160 kb)
Genes (5): ANXA2, ITGA5, LITAF, SEMA4D, TIMP1

Column: 12864_2018_4515_MOESM3_ESM.xlsx-Table_S3-Unnamed_2
Caption: protein-coding genes expressed in the GM muscle of HIGH and LOW swine which produced 58**3**  Alternatively spliced mRNA isoforms identified in the porcine gluteus medius muscle of Duroc pigs by CLC Bio and/or STAR/RSEM/ DESEq2. (XLSX 569 kb)
Genes (1965): A2M, ABCA1, ABCA5, ABCB1, ABCB11, ABCB7, ABCB9, ABCD1, ABCF1, ABCG2, ABHD12B, ABHD16A, ABHD17C, ACAP2, ACCS, ACE, ACE2, ACKR4, ACOT9, ACP2, ACP3, ACSL4, ACTN3, ACVR2B, ACVRL1, ADAM10, ADAM17, ADAM8, ADAMTS1, ADAMTS12, ADAMTS20, ADCK2, ADCK5, ADCYAP1R1, ADGB, ADGRE2, ADGRE5, ADGRF3, ADGRG2, ADH4, ADH7, ADHFE1, ADNP, ADPRHL1, AFF4, AFTPH, AGAP3, AGBL5, AGER, AGPAT1, AGR2, AGT, AGTR1, AGTR2, AHR, AIF1, AIFM1, AKAP17A, AKAP4, AKAP9, AKIP1, AKR1E2, AKT2, AKT3, ALAS2, ALCAM, ALDH1L2, ALG13, ALK, ALOX15, ALOX5, ALPK1, ALS2CL, AMBP, AMBRA1, AMELX, AMER1, AMOT, ANK3, ANKRA2, ANKRD26, ANKRD33B, ANKRD40, ANKRD6, ANKRD61, ANKRD7, ANKS6, ANO5, ANOS1, ANP32A, ANPEP, ANTXRL, ANXA1, ANXA11, ANXA2, ANXA7, ANXA8, AOAH, AP1B1, AP1S2, AP2A1, AP2S1, AP4E1, APAF1, APBA1, APEX2, APIP, APOD, APOM, APOO, APOOL, APP, ARAF, ARAP1, ARFGEF1, ARG1, ARG2, ARHGAP20, ARHGAP21, ARHGAP23, ARHGAP36, ARHGAP4, ARHGAP6, ARHGEF38, ARHGEF9, ARID3C, ARK2C, ARL13A, ARL2, ARMC10, ARMCX2, ARMCX3, ARMCX6, ARNT, ARRDC4, ART3, ART4, ARX, ASB11, ASB9, ASCC1, ASGR2, ASH1L, ASTE1, ATAT1, ATF3, ATF6B, ATF7, ATF7IP, ATG16L1, ATG4A, ATM, ATP11B, ATP11C, ATP1B4, ATP2B3, ATP2C1, ATP5F1B, ATP5F1E, ATP6AP2, ATP6V1G2, ATP6V1H, ATP7A, ATP9A, ATP9B, ATRN, ATRNL1, ATXN2, AURKA, B2M, B3GNT4, BACE2, BACH2, BAG6, BAHCC1, BAZ2A, BAZ2B, BCAM, BCAP31, BCAS4, BCL10, BCL2L15, BCL3, BCLAF3, BCOR, BCORL1, BDKRB2, BEND4, BEST1, BGN, BICD1, BICRA, BMP7, BMPER, BMPR1B, BMPR2, BMX, BPIFA1, BPIFC, BRCC3, BRD10, BRD2, BRPF1, BST1, BTBD16, BTK, BTN1A1, BUD31, C11orf52, C12orf56, C15orf40, C1orf141, C2, C6orf136, CA10, CACNA2D4, CALD1, CALHM6, CAMK2A, CAMK2G, CAND2, CAPN15, CAPN3, CAPN6, CAPRIN2, CAPZB, CARD19, CASK, CASP9, CASS4, CAST, CATSPERB, CATSPERQ, CBFA2T2, CC2D2B, CCDC110, CCDC112, CCDC120, CCDC122, CCDC125, CCDC136, CCDC150, CCDC170, CCDC175, CCDC22, CCDC34, CCDC40, CCDC62, CCDC66, CCDC69, CCDC77, CCDC88A, CCDC92, CCDC9B, CCHCR1, CCL20, CCL21, CCL22, CCL23, CCL5, CCNB3, CCND3, CCNI2, CCNQ, CCR7, CCSER2, CD101, CD109, CD14, CD151, CD164, CD177, CD1D, CD1E, CD2, CD200R1, CD209, CD22, CD244, CD247, CD248, CD27, CD274, CD28, CD2BP2, CD300C, CD300LB, CD300LF, CD300LG, CD302, CD33, CD34, CD36, CD38, CD3D, CD3G, CD4, CD40, CD44, CD46, CD48, CD5, CD53, CD55, CD6, CD63, CD68, CD69, CD72, CD79A, CD79B, CD80, CD83, CD84, CD86, CD8A, CD8B, CD9, CD96, CD99L2, CDC42, CDC45, CDCA5, CDCP1, CDCP2, CDH11, CDH2, CDIN1, CDK16, CDK8, CDKL5, CDKN2AIP, CDR2L, CDX4, CEACAM16, CEACAM19, CEACAM20, CENPI, CEP152, CEP250, CEP57L1, CEP63, CEP83, CERKL, CERT1, CETN2, CFAP20DC, CFAP43, CFAP44, CFAP70, CFAP74, CFB, CFH, CFI, CFL1, CFLAR, CFP, CGREF1, CHCT1, CHD1, CHD2, CHD5, CHI3L1, CHIC1, CHL1, CHM, CHODL, CHPF, CHRDL1, CHST3, CHST7, CHTF18, CHTOP, CHUK, CIDEB, CIITA, CISH, CIT, CLASP2, CLCA2, CLCN4, CLDN4, CLEC12A, CLEC16A, CLEC18A, CLEC1A, CLEC1B, CLEC2B, CLEC2D, CLEC3B, CLEC4G, CLEC5A, CLEC7A, CLIP3, CLK1, CLSTN1, CLTC, CLTRN, CLU, CMC4, CMPK2, CMTM5, CMTM8, CNKSR2, CNOT1, CNOT12, CNOT7, CNPY3, CNTN1, COL11A2, COL14A1, COL16A1, COL17A1, COL23A1, COL4A3, COL8A1, COQ10A, COX7B, CP, CPA6, CPNE4, CPNE8, CPSF1, CR1, CRABP2, CRB1, CREBBP, CREM, CRH, CRISPLD2, CRP, CRTC2, CRYBG1, CRYBG3, CSF3, CSNK1D, CSNK1E, CSNK2B, CSPP1, CSTF1, CSTF2, CTAGE1, CTCFL, CTLA4, CTPS2, CTSH, CUL4B, CXCL10, CXCL12, CXCL16, CXCL17, CXCL2, CXCL8, CXCR2, CXCR3, CXorf38, CXorf58, CYB561D1, CYBB, CYP21A2, CYP2J2, CYREN, DAB1, DACT3, DCAF17, DCDC2, DCLRE1A, DCTN2, DCX, DDC, DDHD1, DDR1, DDX18, DDX39B, DEF6, DEMA1, DENND3, DENND6A, DEPTOR, DET1, DHX16, DHX29, DHX36, DHX58, DHX9, DIPK2B, DIS3L, DIXDC1, DKC1, DLG1, DLG5, DLK1, DMBT1, DMD, DMKN, DMRT2, DMXL1, DNAAF11, DNAAF4, DNAAF6, DNAJA2, DNAJC21, DNASE1L2, DNM1L, DNPH1, DNTT, DOCK11, DOP1A, DOT1L, DPM1, DPP4, DPP8, DPPA2, DRAM1, DRAXIN, DRP2, DSCAML1, DSG2, DTWD2, DTX3L, DUOX1, DUOX2, DUSP1, DUSP28, DXO, DZIP1L, EDA, EEF1D, EFCAB13, EFHC2, EFR3A, EFS, EGFL6, EGFL8, EGFLAM, EGR1, EHBP1L1, EHMT2, EIF1AX, EIF1B, EIF2AK2, EIF2AK3, EIF2B5, EIF2S3, EIF3E, EIF4H, EIF5B, ELF1, ELF4, ELK1, ELOVL7, ELP4, ELP6, EMC1, EML6, ENG, ENO4, ENOX2, ENPEP, ENPP3, ENTPD1, EP300, EP400, EPG5, EPX, ERAP1, ERBB2, ERBIN, ERGIC3, ERICH5, ERV3-1, ESPNL, ESR1, ETFB, ETNPPL, EVI5, EVI5L, EXOC1, EXOSC7, EXT1, F11R, F13A1, F2RL2, F2RL3, F8, FABP2, FADS1, FAF1, FAM114A2, FAM133A, FAM151B, FAM169A, FAM170A, FAM184B, FAM187B, FAM199X, FAM50A, FANCB, FANCE, FANCM, FANK1, FAP, FASTKD1, FBN2, FBXO24, FBXO3, FCAMR, FCAR, FCER1A, FCER1G, FCGR1A, FCGR2B, FCGRT, FCHSD1, FCHSD2, FCRL5, FCRLB, FEZ2, FGD1, FGD4, FGF18, FGFR1, FGFR1OP2, FGFR4, FHAD1, FHIP1B, FHL1, FHOD3, FKBPL, FLOT1, FLOT2, FLRT3, FLT3, FMNL1, FMNL2, FMR1, FNDC7, FOXH1, FOXK2, FOXM1, FOXO1, FOXO4, FOXP3, FRAS1, FRMD1, FRYL, FST, FUBP1, FUNDC1, FUNDC2, FUS, FXR1, FYB1, FYCO1, FYN, FZD4, G0S2, GAB1, GAB3, GABBR1, GABRQ, GADD45G, GALNT1, GALNT18, GAREM2, GART, GAS2L3, GAS6, GBP1, GBP2, GBP6, GCA, GCNA, GDF15, GDPD2, GEM, GEMIN8, GFPT1, GGT1, GHDC, GIGYF1, GJB1, GK, GLI4, GLMN, GLRA2, GLT8D1, GLYATL2, GLYR1, GMFG, GMNC, GNAS, GNB5, GNG10, GNL3L, GOLGA4, GOLGA8Q, GOSR1, GP1BB, GPANK1, GPAT2, GPAT4, GPC3, GPC4, GPCPD1, GPKOW, GPM6B, GPR153, GPR173, GPR34, GPR65, GPR82, GPRASP1, GPRASP3, GPSM3, GRAMD1A, GRAMD1B, GRAMD2A, GRB10, GRIA3, GRIK2, GRIN3A, GRIP1, GRPR, GSE1, GSK3B, GSPT2, GSTZ1, GTF2A1, GTF2I, GTF3C3, GTF3C6, GTPBP1, GUCY1A2, GXYLT2, HACD3, HAGHL, HAMP, HBA1, HBB, HCCS, HCFC1, HCFC1R1, HDAC10, HDAC9, HEG1, HEPACAM2, HEPH, HHLA2, HIF1AN, HK3, HLA-DMA, HMBOX1, HMMR, HMX1, HNF1A, HNRNPDL, HNRNPH1, HOOK2, HOXA7, HP, HPCAL4, HS6ST2, HSD17B10, HSD17B12, HSD17B8, HSD3B1, HSDL2, HSF4, HSF5, HSPA12A, HSPD1, HTR2C, HUWE1, HYCC1, HYI, IBSP, ICAM1, ICAM2, ICAM3, ICAM4, ICE2, IER3, IFFO1, IFIH1, IFIT1, IFIT2, IFITM1, IFNGR1, IFT20, IFT38, IFT52, IFT54, IFT81, IGBP1, IGDCC4, IGF1, IGF1R, IGF2BP2, IGF2R, IGFBP5, IGSF1, IK, IKBKE, IKBKG, IKZF5, IL10RA, IL11RA, IL12A, IL12RB2, IL13, IL13RA2, IL15, IL16, IL17B, IL17D, IL17RA, IL17RB, IL17RC, IL17RD, IL17RE, IL18, IL18BP, IL18RAP, IL19, IL1R1, IL1RAPL2, IL2, IL20, IL20RA, IL21R, IL22RA2, IL23R, IL25, IL27RA, IL2RG, IL33, IL4R, IL5RA, IL6, IL6R, IL6ST, IL7, IL7R, ILF2, ILF3, IMPDH1, IMPG1, INO80C, INSR, INSYN2A, INTS14, INTS6L, IQCF1, IQSEC2, IRAG2, IRAK1, IRAK3, IRAK4, IRF2, IRF3, IRF5, IRF6, IRF7, IRF9, ISLR, ISM2, ITCH, ITGA1, ITGA10, ITGA2, ITGA2B, ITGA3, ITGA5, ITGA6, ITGAD, ITGAE, ITGAL, ITGAV, ITGB1, ITGB3, ITGB4, ITGB8, ITM2A, ITPRID1, JADE3, JAG1, JAG2, JAK1, JAK2, JAK3, JAKMIP2, JAM2, JCAD, JCHAIN, JMJD7, KALRN, KANSL1L, KAT8, KATNIP, KBTBD11, KCNH2, KCNH4, KCNH6, KCNIP4, KCNQ5, KCP, KCTD1, KCTD5, KDM1A, KDM3A, KDM4B, KDM5D, KDM6A, KDR, KHK, KIAA1549, KIAA1671, KIF13A, KIF16B, KIF24, KIF26B, KIF4A, KIF7, KIRREL1, KLF10, KLF4, KLHL30, KLRB1, KLRG1, KLRK1, KMT2D, L1CAM, LAIR1, LAMA3, LAMB3, LAMC3, LAMP2, LARP4, LARS1, LAT, LAYN, LCA5L, LDAH, LDHD, LDLRAD1, LECT2, LENG8, LETM1, LGALS3, LGALS8, LHFPL1, LIFR, LIN54, LINS1, LIPG, LITAF, LLPH, LMAN1L, LMLN, LMTK1, LMTK3, LMX1A, LNP1, LONRF1, LONRF2, LONRF3, LOXHD1, LPAR4, LPIN1, LPIN3, LRATD2, LRCH2, LRFN5, LRP3, LRP5, LRPPRC, LRRC1, LRRC36, LRRC59, LRRC66, LRRFIP2, LST1, LTA, LTB, LY6G5B, LY6G5C, LY6H, LY75, LY9, LY96, LYG2, LYRM7, LYST, LYZ, LZTFL1, MACROH2A1, MAFF, MAGED1, MAGED2, MAGED4B, MAGIX, MAGOHB, MAGT1, MAL, MALT1, MAOA, MAOB, MAP1A, MAP2K1, MAP2K2, MAP2K5, MAP2K6, MAP3K12, MAP3K14, MAP3K15, MAP3K2, MAP3K3, MAP3K6, MAP3K7, MAP3K8, MAP7D2, MAP7D3, MAPK1, MAPK10, MAPK14, MAPK4, MAPK8, MAPK9, MAPKBP1, MARCHF10, MARCHF7, MARCO, MARK2, MARVELD3, MASP1, MAST4, MAVS, MBD3L2B, MBNL3, MBTPS2, MCAM, MCAT, MCFD2, MCTS1, MDC1, MDM4, MECOM, MECP2, MED12, MED13, MED14, MED15, MED23, MED29, MEF2A, MEF2C, MEFV, MEGF11, MELTF, MEP1A, MEPCE, MESP2, MET, METTL25, MFSD8, MIB2, MICU2, MID1, MIEN1, MIGA1, MIMS2, MINDY4, MKI67, MKRN2, MKX, MME, MMGT1, MMP27, MORC1, MORF4L2, MOSPD1, MOSPD2, MPHOSPH9, MPP1, MPPED2, MRC1, MRC2, MRNIP, MROH1, MRPL13, MRPL3, MRPL51, MRPS14, MRPS18B, MSH4, MSI2, MSL3, MSMB, MSN, MSR1, MST1, MST1R, MTCL1, MTCP1, MTF2, MTFMT, MTMR1, MTNAP1, MTO1, MTUS2, MUC1, MUC6, MUSK, MX1, MX2, MXD4, MXRA5, MYB, MYBPC2, MYD88, MYH14, MYH6, MYH7, MYL6, MYNN, MYO1H, MYOM1, NAA10, NAA25, NACA, NACAD, NAV1, NAV3, NBN, NCALD, NCAM1, NCF4, NCOA1, NCOA2, NCOA7, NCR1, NCSTN, NDEL1, NDUFA1, NDUFAF4, NDUFAF7, NDUFB11, NDUFB9, NDUFS4, NDUFS7, NECTIN1, NECTIN2, NECTIN3, NECTIN4, NEDD4L, NEK1, NEK10, NELFCD, NELFE, NEMF, NENF, NES, NEXN, NF1, NFAT5, NFATC2, NFIL3, NFKB1, NFKB2, NFKBIA, NFKBID, NFKBIE, NFKBIL1, NFKBIZ, NHS, NIBAN1, NIN, NINL, NIPAL4, NIT1, NKAP, NKG7, NKRF, NLGN4X, NLN, NLRP5, NNAT, NOA1, NOC3L, NOD1, NOM1, NOTCH3, NOTCH4, NOX1, NOX4, NPAT, NPEPL1, NPHP1, NPHP4, NPM1, NPTN, NR1I2, NR2E1, NR2F2, NR3C1, NR3C2, NR4A3, NR6A1, NRBF2, NRM, NRP1, NSDHL, NT5DC1, NT5E, NTNG1, NTRK2, NUDT11, NUDT17, NUDT5, NUP214, NUP62CL, NUTM1, NXNL1, NXT2, OC90, OCRL, OCSTAMP, ODAD1, ODF2L, ODR4, OFD1, OGT, OLFM1, OMA1, OPHN1, OSBPL3, OSGIN2, OTC, OTOG, P2RX7, P2RY10, P4HA2, P4HA3, PABIR2, PABIR3, PABPC1, PADI1, PAF1, PAK1, PAK1IP1, PALM3, PAPOLA, PAPSS2, PARP11, PARP3, PATL1, PATZ1, PBX2, PBX4, PCARE, PCDHB4, PCK1, PCLAF, PCLO, PCNX2, PCYT1B, PDCD5, PDE8A, PDGFRA, PDGFRB, PDHA1, PDK2, PDK3, PDLIM3, PDPN, PDZD11, PDZD2, PDZD4, PECAM1, PELI3, PER1, PEX19, PFKFB1, PFKP, PGAP1, PGF, PGK1, PGLYRP2, PGRMC1, PGRMC2, PHACTR3, PHC1, PHC2, PHC3, PHEX, PHF14, PHF20L1, PHF23, PHF6, PHF8, PHKA1, PHKA2, PI3, PIDD1, PIGA, PIGV, PIH1D2, PIK3C2G, PIP4K2A, PIP5KL1, PIR, PITPNB, PKN3, PLA2G6, PLA2R1, PLAAT3, PLAUR, PLCH2, PLEKHG2, PLEKHG3, PLEKHH2, PLEKHM2, PLP1, PLP2, PLPP2, PLRG1, PLS3, PLXNA3, PLXNC1, PMPCB, PNCK, PNPLA4, PODXL, POFUT1, POGLUT2, POLA1, POLR1D, POLR1E, POLR1H, POLR3G, POP1, POP5, POPDC1, PORCN, POSTN, POU2AF2, PP2D1, PPARGC1B, PPAT, PPEF1, PPFIBP1, PPIH, PPOX, PPP1R10, PPP1R11, PPP1R15B, PPP1R18, PPP1R36, PPP1R3F, PPP3CB, PPRC1, PPT2, PRAF2, PRDM8, PRDX4, PRELID2, PRELID3B, PRICKLE3, PRKAB2, PRKAG3, PRLR, PROM1, PROX2, PRPS2, PRR3, PRRC2A, PRRG1, PRRT1, PRSS56, PSAP, PSEN1, PSMB8, PSMB9, PSTPIP1, PTBP2, PTCD3, PTCHD1, PTGS2, PTK2, PTK2B, PTPN1, PTPRC, PTPRD, PTPRH, PTPRO, PTPRS, PTRH1, PVALB, PVR, PWWP3B, PYCARD, QSER1, RAB13, RAB1B, RAB22A, RAB33A, RAB3B, RAB9A, RAB9B, RAD21, RAD9B, RAE1, RAG1, RAG2, RAI2, RALGAPB, RANBP3L, RAP1A, RAP2C, RASAL2, RASGRP4, RAVER1, RBBP7, RBBP8NL, RBM10, RBM15, RBM20, RBM26, RBM33, RBM38, RBMY1J, RBP5, RCCD1, RDH11, RECQL4, REEP3, RELA, RENBP, REPS1, REPS2, REST, RETN, REX1BD, RFLNA, RFWD3, RGN, RHAG, RHBDF1, RHBDF2, RHBDL1, RHOBTB3, RHPN2, RIBC1, RILP, RIMS2, RING1, RIPK1, RIPK2, RIPOR3, RIPPLY1, RNF103-CHMP3, RNF125, RNF128, RNF130, RNF149, RNF157, RNF213, RNF5, RNF8, ROCK1, RP1L1, RPA1, RPGR, RPL39, RPL8, RPP21, RPS16, RPS6KA3, RPS6KA6, RREB1, RS1, RTF1, RTF2, RTKN, RTL9, RTN1, RTP3, RUNDC3B, RXRB, RXRG, RXYLT1, S100A10, S100A11, S100A12, S100A14, S100A16, S100A2, S100A3, S100A4, S100A5, S100A8, S100A9, S100PBP, S100Z, SALL4, SAMD14, SAMD4B, SAMHD1, SAP30BP, SASH3, SAT1, SATB2, SCAF11, SCARF2, SCART1, SCCPDH, SCD, SCML2, SCN7A, SDC1, SDCBP2, SDS, SELE, SELL, SEMA4D, SEMA6C, SEMA6D, SENP2, SEPTIN4, SEPTIN5, SEPTIN6, SERINC4, SERPINE2, SERPING1, SFR1, SFRP1, SFTPA1, SFTPC, SGCA, SGSM3, SGTB, SH2B2, SH2B3, SH2D1A, SH2D6, SH3BGRL2, SH3BP5, SH3D19, SH3GL3, SH3GLB2, SH3KBP1, SHANK1, SHC1, SHOX, SHROOM2, SIGLEC5, SIK3, SIRPB1, SIRPB2, SIRT6, SKA3, SKIC2, SLA, SLAMF1, SLAMF7, SLAMF8, SLAMF9, SLC16A12, SLC22A14, SLC24A3, SLC25A12, SLC25A14, SLC25A16, SLC25A27, SLC25A36, SLC25A43, SLC25A6, SLC2A13, SLC2A4, SLC30A8, SLC33A2, SLC35B1, SLC35B4, SLC35F4, SLC36A4, SLC37A4, SLC38A11, SLC39A14, SLC39A4, SLC39A7, SLC44A1, SLC44A4, SLC4A1, SLC4A10, SLC50A1, SLC5A2, SLC6A14, SLC7A13, SLC7A8, SLC9A6, SLCO2A1, SLITRK2, SLITRK4, SMAD5, SMARCA1, SMARCA4, SMC1A, SMCO2, SMG7, SMPDL3A, SMS, SNAPIN, SNU13, SNX12, SNX21, SOCS7, SOD2, SORCS1, SOSTDC1, SPACA6, SPAG17, SPC25, SPI1, SPIN2B, SPINK4, SPPL3, SRC, SRD5A3, SRPX, SRPX2, SSBP2, SSH2, SSR4, ST3GAL1, STAC3, STAG2, STAT1, STAT5A, STEAP2, STEEP1, STIM2, STING1, STK36, STMN2, STRA8, STRAP, STS, STX16, STX2, STXBP4, SUCLG1, SUPT4H1, SUPT5H, SVIL, SYAP1, SYBU, SYCE1L, SYCP2, SYK, SYN1, SYNE1, SYNE2, SYNJ2, SYP, SYTL5, TAB1, TAB2, TAB3, TAC4, TACC2, TAF2, TAF4, TAF7L, TAF9B, TANK, TAP1, TAP2, TASL, TASOR2, TAX1BP1, TBC1D31, TBC1D3B, TBC1D5, TBC1D8B, TBKBP1, TBL1Y, TBX3, TBXAS1, TCAIM, TCEAL2, TCF19, TCF4, TCHHL1, TCHP, TDRD1, TDRD12, TDRD5, TEAD1, TEAD4, TEC, TEK, TELO2, TENM1, TENM3, TEX14, TEX26, TEX264, TFCP2L1, TFE3, TFEB, TFEC, TFG, TFRC, TG, TGFB1, TGFB2, TGFB3, TGFBR1, TGFBR2, TGFBR3, TGM1, THBS1, THEMIS2, THOC2, THSD4, THSD7A, THY1, TIAM1, TIAM2, TIMD4, TIMM8A, TIMP1, TINAG, TLE6, TLR1, TLR2, TLR3, TLR4, TLR5, TLR7, TLR8, TM4SF18, TMBIM1, TMEM145, TMEM163, TMEM176B, TMEM187, TMEM255A, TMEM35A, TMEM63B, TMEM74, TMEM87B, TMEM9B, TMPRSS6, TMSB15B, TNFAIP3, TNFRSF10D, TNFRSF11A, TNFRSF11B, TNFRSF17, TNFRSF19, TNFRSF1A, TNFRSF21, TNFRSF8, TNFRSF9, TNFSF10, TNFSF18, TNIP1, TNIP2, TNK2, TNNI3, TNNT1, TNS1, TNXB, TOGARAM2, TOM1L1, TOP1, TOR2A, TOX, TP53, TP53I11, TPM3, TPO, TRAF1, TRAF2, TRAF3, TRAF4, TRAF5, TRAF6, TRAFD1, TRAPPC2, TRAPPC9, TRAT1, TREM1, TREML1, TRIM21, TRIM23, TRIM25, TRIM26, TRIM27, TRIM31, TRIM32, TRIM36, TRIM37, TRIM39, TRIM4, TRIM40, TRIM44, TRIM46, TRIM47, TRIM5, TRIM55, TRIM59, TRIM6, TRIM66, TRIM72, TRIM9, TRMT2B, TRPM8, TRPS1, TRRAP, TSC22D2, TSEN2, TSHZ2, TSLIG3B, TSPAN6, TSPOAP1, TSPYL2, TSR2, TTC21A, TTC24, TTC28, TTC39C, TTF2, TTI2, TTLL5, TTLL7, TTYH1, TUT4, TUT7, TXLNA, TXLNG, UBA1, UBA7, UBAP1, UBD, UBE2E2, UBE2N, UBL3, UBR1, UBTD1, UBXN2A, UGGT2, ULK2, UMPS, UNC80, UPF3B, UPK3B, UPRT, UQCC3, UQCC4, UROS, USF3, USP11, USP2, USP25, USP34, USP37, USP38, USP40, USP45, USP51, USP9X, UXT, VARS2, VAV3, VBP1, VCAM1, VCAN, VCF1, VCL, VEGFD, VEZF1, VMA21, VPS28, VSIG8, VTN, VWA5A, VWF, WAC, WASF2, WASF3, WDFY4, WDHD1, WDR19, WDR24, WDR33, WDR35, WDR45, WDR90, WFDC3, WHR1, WIZ, WNK3, WRN, WT1, WWC3, XAF1, XCR1, XIAP, XIRP2, XKRX, XPNPEP2, XPO5, XPO7, XRCC2, YBX3, ZAP70, ZBP1, ZBTB10, ZBTB12, ZBTB3, ZBTB33, ZBTB44, ZBTB47, ZC2HC1A, ZC3HC1, ZCCHC12, ZDHHC2, ZDHHC3, ZDHHC9, ZEB1, ZFP57, ZFP64, ZFPM2, ZFR2, ZFYVE16, ZFYVE21, ZFYVE28, ZGLP1, ZKSCAN2, ZMIZ1, ZMYM3, ZNF132, ZNF157, ZNF212, ZNF217, ZNF280C, ZNF316, ZNF385B, ZNF395, ZNF398, ZNF423, ZNF428, ZNF445, ZNF536, ZNF541, ZNF641, ZNF706, ZNF75D, ZPBP2, ZRSR2, ZSCAN10, ZSWIM9

Column: 12864_2018_4515_MOESM5_ESM.xlsx-Table_S5-Unnamed_2
Caption: alternative transcripts and 87 genes that were simultaneously detected by both pipelines (P-value < 0.0**5**)  Differentially expressed (P-value < 0.05) mRNA isoforms (HIGH vs LOW pigs) found with CLC Bio and STAR/RSEM/DESeq2 softwares. (XLSX 225 kb)
Genes (182): ABCD1, ACP2, AFF4, AGPAT1, AGT, AIFM1, AKAP9, ALDH1L2, AMOT, ANKRD33B, ANPEP, ANXA11, ANXA2, APIP, APOO, ARAF, ART3, ASB11, ATP5F1B, ATP5F1E, B2M, BAG6, BCL3, BCOR, BGN, CCL23, CD151, CD209, CD34, CD36, CD44, CD63, CFL1, CHTOP, CLEC2D, CLU, COQ10A, COX7B, CRABP2, CREM, CRTC2, CSNK1E, CTSH, CXCL10, DKC1, DUSP1, EEF1D, EGR1, EIF3E, EMC1, ENPEP, ETFB, FAF1, FGFR1OP2, FOXO1, FRAS1, FUNDC2, FZD4, GADD45G, GNAS, GPM6B, GRAMD2A, HBA1, HBB, HCFC1, HP, HSD17B10, HSPD1, IGFBP5, IL13RA2, IL18BP, IL4R, IL6R, ILF2, ILF3, ITGA5, ITM2A, JAK1, JCHAIN, KCNH2, KLHL30, LARP4, LETM1, LIPG, LITAF, LONRF3, LPIN1, LRRFIP2, LYZ, MAFF, MAGIX, MARCHF7, MAST4, MED15, MED29, MICU2, MOSPD1, MRPL51, MSI2, NCAM1, NDUFA1, NDUFS4, NEDD4L, NELFCD, NELFE, NFIL3, NFKB2, OGT, P4HA2, PABPC1, PAPOLA, PDCD5, PDHA1, PDK2, PDLIM3, PDPN, PER1, PFKFB1, PGK1, PGRMC2, PHC2, PHKA1, PLAAT3, PMPCB, POPDC1, PRAF2, PRICKLE3, PSMB8, PSMB9, PTBP2, PTPN1, PVR, RBBP7, RBM38, RNF130, RXRG, S100A10, S100A11, S100A12, S100A16, S100A2, SAMD4B, SCD, SEMA4D, SEMA6C, SERPING1, SFRP1, SH3KBP1, SLC25A12, SLC25A6, SLC39A14, SMS, SOD2, SPINK4, SSR4, ST3GAL1, STAC3, STAT1, SUCLG1, TACC2, TFG, TFRC, TGFBR2, THY1, TIMP1, TMBIM1, TMEM63B, TNFRSF1A, TNS1, TPM3, TRAF2, TRAPPC2, TSPAN6, UBAP1, UBD, UBR1, USP2, VCL, VEZF1, WDR45, YBX3, ZDHHC9
